Paper: PMC12637058
Gene lists read by software from the paper's tables and supplementary files (Rummagene). Names were converted to human gene symbols, whatever the organism studied; row order is not kept.

Column: mmc1.pdf-216-Variable; mmc5.pdf-226-Variable
Genes (9): IL4, IL13, VEGFA, IL10, IL5, IL2, CCL2, IL6, IL17A
